Gene lists read by software from the paper's tables and supplementary files (Rummagene). Names were converted to human gene symbols, whatever the organism studied; row order is not kept.

Genes (5): PAPPA, TBP, IGFBP5, RPL22, GAPDH
Column: v1.xml-Table_1-Gene

Paper: PMC4149936
